Gene lists read by software from the paper's tables and supplementary files (Rummagene). Names were converted to human gene symbols, whatever the organism studied; row order is not kept.

Genes (711): AAR2, AASDH, AATF, ABCD2, ABHD11, ACAT2, ACE2, ACOT13, ACOX3, ACSS3, ACTR10, ACYP1, ADAT2, ADD1, AFF3, AFTPH, AGA, AGBL4, AGGF1, AGL, AIFM1, AK3, ALG1, ALG10B, ALG12, ALG2, ALG5, ALG8, ALKBH1, ALKBH4, AMIGO2, ANKRD12, ANLN, APAF1, ARFGAP3, ARFRP1, ARID2, ARID4A, ARSB, ARVCF, ASIC1, ASL, ASNSD1, ASTE1, ATAD5, ATF7IP, ATIC, ATM, ATP13A3, ATP2C1, ATP5F1D, ATP5MG, ATPAF2, ATPSCKMT, ATR, B3GALT6, B3GNT6, BANF1, BARHL2, BBX, BCAR1, BCAR3, BCR, BHMT, BMP2K, BMPER, BMS1, BORCS5, BRAP, BRIX1, BTAF1, BYSL, BZW1, C12orf57, C2CD5, C3orf38, C5orf22, CA7, CACFD1, CACYBP, CAMKK2, CAP1, CARMIL1, CASD1, CBX8, CCDC102A, CCDC170, CCDC186, CCDC47, CCKAR, CCNK, CCNT1, CCS, CDC45, CDC7, CDK5RAP1, CDKAL1, CDON, CDS2, CEBPZ, CECR2, CEP290, CFAP52, CHADL, CHEK1, CHN1, CHRD, CHST4, CIAO1, CLIC2, CLPP, CLPTM1, CNDP2, CNTN3, COMMD10, COMMD2, COQ5, COQ7, COQ8B, COQ9, COX5A, CPAP, CPD, CPOX, CRB1, CS, CSGALNACT1, CSPG4, CTCF, CUBN, CUEDC1, CUX1, CWC22, CZIB, DARS2, DCTN1, DCTN6, DDX10, DDX18, DDX24, DDX28, DDX52, DEPDC5, DHH, DHODH, DHRS11, DHX16, DHX34, DHX38, DIAPH2, DIS3, DLG1, DLX2, DMD, DNA2, DNAJA3, DNAJC16, DNAJC17, DNAJC21, DPF3, DPP3, DPYS, DRD3, DSCC1, DTWD1, DUS1L, DUS2, DUS3L, DUS4L, DYNC1LI1, DYNC2LI1, DYRK4, ECD, ECI2, ECT2, EDRF1, EEF1AKMT1, EEF1E1, EFHD1, EGR1, EHBP1, EIF2D, EIF4B, EIF4G1, EIF5B, ELOA, ELP1, ELP2, EMSY, ENOX2, EP300, EPG5, ERP29, ESCO1, ETFA, EXO1, EXOSC1, EYS, FA2H, FAM50A, FAM91A1, FANCI, FANCM, FARS2, FASTKD1, FASTKD5, FAT4, FBLN1, FBXO11, FBXW4, FERRY3, FICD, FIGNL1, FJX1, FKBP6, FLII, FRA10AC1, GAK, GAR1, GATB, GBA2, GCC2, GCDH, GCN1, GDI1, GDPGP1, GEMIN5, GEN1, GFI1B, GFM2, GLB1, GLE1, GLMN, GLRX5, GLYCTK, GMPPB, GNB1L, GNL2, GNPTAB, GNRHR, GOLGA4, GOT2, GPAA1, GPHB5, GRWD1, GSN, GSPT2, GSTCD, GTF2E1, GTF3A, GTPBP10, GTPBP3, GUF1, HBS1L, HDC, HDHD3, HEATR1, HEATR3, HEATR5B, HEATR6, HELQ, HM13, HMGCL, HOXD8, HPF1, HPS1, HSPA5, HUWE1, HYKK, IARS2, IBTK, IFT20, IFT57, IFT88, IGF1R, IGFALS, INHBB, INO80B, INTU, ISCU, ISL1, ITFG1, ITGB1, IWS1, JMJD4, KANK1, KAT5, KCTD10, KCTD3, KDM8, KDSR, KIAA0930, KIF4A, KLHDC10, KLHL20, LACTB2, LAMA1, LARS2, LHX2, LIG4, LIMA1, LIPT1, LIPT2, LRRC15, LRRC49, LRRC59, LRRCC1, LRRFIP2, LSG1, LTV1, LYPLAL1, LYRM2, LYST, MAF1, MANBA, MAPDA, MARS2, MASTL, MBTPS2, MCAT, MCCC1, MCM10, MCM3AP, MCM6, MCM8, MDN1, ME1, MECOM, MECR, MED13L, MED30, MED7, MEIOB, MELTF, MESD, METAP1D, METTL16, METTL18, METTL23, METTL25B, METTL2B, METTL6, MIA3, MINPP1, MIPEP, MIX23, MKS1, MKX, MLH1, MORN5, MOXD1, MPC1, MPHOSPH10, MPPE1, MRE11, MRI1, MRM3, MRPL13, MRPL14, MRPL2, MRPL32, MRPL38, MRPL44, MRPL50, MRPS2, MRPS22, MRPS30, MRPS35, MRPS7, MSH2, MSH6, MSS51, MTERF3, MTF2, MTHFD2, MTIF2, MTMR4, MTPAP, MTRF1L, MVK, N4BP2, NADSYN1, NAGLU, NALCN, NANS, NASP, NAXD, NAXE, NCAPD2, NDC1, NDUFA6, NDUFAF1, NDUFAF7, NDUFB3, NDUFB8, NECAP1, NEMF, NFIA, NFS1, NFX1, NFXL1, NHLRC2, NIPBL, NOB1, NOC3L, NOL6, NOP14, NPC1, NSRP1, NSUN6, NTAQ1, NTN1, NTPCR, NUBP2, NUDCD1, NUDT9, NUP107, NUP133, NUP153, NUP210, NUP43, NUP54, ORC4, ORC5, OSBP, OSGEPL1, OXSM, P4HA1, PAICS, PAIP1, PARG, PARP1, PARP16, PARS2, PBK, PCF11, PDCD6IP, PDSS1, PDXDC1, PDZD8, PEF1, PES1, PEX1, PEX13, PGLS, PGP, PHGDH, PHKA2, PHLDB1, PHOSPHO2, PIGB, PIGG, PIGK, PIGN, PIGO, PIGP, PIGU, PIGW, PIGZ, PIK3C2A, PIK3R4, PLAA, PLBD2, PLG, PLXDC2, PMS2, PNPT1, POFUT1, POFUT2, POFUT3, POLA1, POLG, POLQ, POLR1A, POLR1B, POLR1F, POMP, POMT2, POP1, POP4, POP5, POR, PORCN, PPID, PPIG, PPIL4, PPM1G, PPP1R21, PPP4R2, PPT1, PRCP, PREB, PRICKLE1, PRP4K, PRPF39, PSAP, PTAR1, PTCH1, PTER, PTRH2, PUM3, PUS1, PUS3, PYROXD1, QKI, QNG1, QTMAN, QTRT2, RAB21, RABGAP1, RAD1, RAD21, RANBP3, RASSF9, RBM15B, RBM17, RBM4B, RCC1, RCN2, REV1, REV3L, RFC1, RFK, RIC1, RIOK1, RIOK2, RIOK3, RIPK2, RNASEH2A, RNF7, RPAP3, RPF2, RPL13A, RPL18A, RPL23A, RPL6, RPLP1, RRAS2, RRM2, RRN3, RRP12, RRP7A, RTN4, RTTN, RWDD2B, RWDD4, SARDH, SASS6, SBNO1, SCAP, SCRN3, SCYL1, SCYL3, SDAD1, SEPSECS, SETD1B, SETD2, SETD4, SF3B2, SFXN1, SGPL1, SGSH, SHPRH, SKIC3, SLC10A3, SLC19A2, SLC25A1, SLC25A25, SLC25A26, SLC25A29, SLC30A7, SLC30A8, SLC33A1, SLC35C1, SLC39A11, SLC3A1, SLC75A1, SLC7A4, SLC7A9, SLC9B2, SMC5, SMC6, SMG5, SMG6, SMIM12, SMPDL3B, SNAI2, SNX17, SNX25, SPAG7, SPATA20, SPECC1L, SPO11, SPR, SPRTN, SPTY2D1, SQOR, SRD5A3, SREBF1, SRPRB, SRRT, SRXN1, STAG1, STAMBP, STIP1, STRADA, STRN4, STX18, SUB1, SUOX, SUPV3L1, SURF1, SYMPK, TAPT1, TARBP1, TBC1D20, TBC1D4, TBCK, TDRD6, TDRD7, TEFM, TFB1M, TFDP2, TFIP11, THOC1, THOC2, THUMPD1, TIMCC, TIMELESS, TINAGL1, TLR1, TM2D2, TMED6, TMEM186, TMEM39A, TMEM53, TMF1, TNRC6C, TOMM20, TOP3A, TOP3B, TOPBP1, TOPORS, TP53RK, TRIM45, TRIP11, TRIT1, TRMT10A, TRMT10C, TRMT13, TRMT2A, TRMT5, TRMT6, TRMU, TRNT1, TSC22D2, TSR1, TTC14, TTC36, TTC4, TULP4, TXNDC5, UBA3, UBE2L3, UBOX5, UBR2, UFL1, UGGT1, UGT8, UPB1, UQCRC2, URB1, USP16, USP47, UTP11, UTP14C, UTP15, UTP20, UTP23, UTP4, VAC14, VNN1, VPS11, VPS13A, VPS18, VWA8, WASF3, WASHC4, WASHC5, WBP11, WDR3, WDR36, WDR43, WDR44, WDR83, WDR83OS, WDR89, XPNPEP3, XPR1, XRCC3, XRCC5, XRCC6, YAF2, YTHDC1, ZBED1, ZC3H14, ZFYVE26, ZFYVE9, ZNF277, ZNF800, ZSWIM8
Column: elife-57831-supp5.xlsx-ngly1_ERCmaster-Hit
Caption: of protein-coding genes with integrated ERC scores exceeding two with NGLY1 (column ‘sumnlogpvbest’ in **Supplementary file 5**)  Evolutionary rate covariance (ERC).Co-evolving genes are listed by rank significance (sumnlogpvbest). Genes that are known to cause a Congenital Disorder of Glycosylation (CDG) are highlighted in red

Genes (272): AATF, ABCD2, ABHD11, ACSS3, ACTR10, AGBL4, AIFM1, AK3, ALG1, ALG10B, ALG2, ALG5, ALG8, ARSB, ASIC1, ASL, ASNSD1, ATP5F1D, ATP5MG, B3GALT6, BANF1, BARHL2, BHMT, BRIX1, BYSL, BZW1, C3orf38, CA7, CAMKK2, CAP1, CCDC170, CCKAR, CCNK, CCNT1, CCS, CDC45, CDC7, CDK5RAP1, CDKAL1, CDS2, CFAP52, CHEK1, CIAO1, CLPP, CLPTM1, CNDP2, COMMD10, COMMD2, COQ5, COQ7, COX5A, CS, CTCF, DDX28, DDX52, DHRS11, DLX2, DNAJC17, DPYS, DSCC1, DTWD1, DUS1L, DUS2, DYNC1LI1, DYNC2LI1, ECD, EEF1AKMT1, EEF1E1, EFHD1, EIF4B, ETFA, FAM50A, FARS2, FBLN1, FBXW4, FJX1, GATB, GCDH, GLRX5, GLYCTK, GMPPB, GPAA1, GPHB5, GRWD1, GSPT2, GTF2E1, GTPBP10, HDHD3, HM13, HOXD8, HPF1, HPS1, HSPA5, HYKK, IFT57, IGFALS, INO80B, ISCU, ITFG1, KAT5, KCTD10, KDSR, KIAA0930, KLHL20, LACTB2, LHX2, LIPT2, LRRC15, LRRC49, LSG1, LYPLAL1, LYRM2, MAPDA, ME1, MECR, MELTF, METAP1D, METTL16, METTL23, METTL25B, MINPP1, MIPEP, MKX, MORN5, MOXD1, MPC1, MPPE1, MRE11, MRI1, MRM3, MRPL14, MRPL2, MRPL38, MRPL44, MRPS30, MRPS7, MTIF2, MTPAP, MVK, NADSYN1, NAGLU, NASP, NAXD, NAXE, NDC1, NDUFAF7, NDUFB8, NECAP1, NFIA, NFS1, NGLY1, NOB1, NSRP1, NTPCR, NUBP2, NUDCD1, ORC4, ORC5, OXSM, PAICS, PAIP1, PARP16, PBK, PDXDC1, PEF1, PES1, PGP, PHGDH, PIGB, PIGK, PIGP, PIGU, PIGW, PLBD2, POFUT2, POFUT3, POLR1F, POMP, POMT2, POP4, POR, PPID, PPIG, PPM1G, PTAR1, PTRH2, PUM3, PUS3, QKI, QNG1, QTMAN, RAB21, RAD21, RASSF9, RBM17, RCC1, RFK, RIOK1, RNF7, RPL13A, RPL18A, RPL23A, RPLP1, RRAS2, RRN3, RWDD4, SCRN3, SDAD1, SETD4, SFXN1, SGPL1, SLC10A3, SLC19A2, SLC25A1, SLC25A26, SLC25A29, SLC30A7, SLC39A11, SLC3A1, SLC7A4, SLC7A9, SLC9B2, SNX17, SPO11, SPR, SQOR, SRXN1, STIP1, STRADA, STRN4, SUB1, SUOX, SURF1, TEFM, TFB1M, TFDP2, THOC1, TIMCC, TINAGL1, TLR1, TMED6, TMEM186, TMEM39A, TMEM53, TP53RK, TRIT1, TRMT10A, TRMT10C, TRMT13, TRMT5, TRMT6, TTC14, UBA3, UFL1, UPB1, UTP11, UTP14C, UTP23, UTP4, VNN1, WDR83OS, XPNPEP3, XPR1, XRCC3, XRCC5, XRCC6, YAF2, YTHDC1, ZBED1, ZC3H14, ZNF277, ZNF800
Column: elife-57831-supp5.xlsx-ngly1_ERCmaster-V1

Genes (441): AAR2, AASDH, ACAT2, ACE2, ACOT13, ACOX3, ACYP1, ADAT2, ADD1, AFF3, AFTPH, AGA, AGGF1, AGL, ALG12, ALKBH1, ALKBH4, AMIGO2, ANKRD12, ANLN, APAF1, ARFGAP3, ARFRP1, ARID2, ARID4A, ARVCF, ASTE1, ATAD5, ATF7IP, ATIC, ATM, ATP13A3, ATP2C1, ATPAF2, ATPSCKMT, ATR, B3GNT6, BBX, BCAR1, BCAR3, BCR, BMP2K, BMPER, BMS1, BORCS5, BRAP, BTAF1, C12orf57, C2CD5, C5orf22, CACFD1, CACYBP, CARMIL1, CASD1, CBX8, CCDC102A, CCDC186, CCDC47, CDON, CEBPZ, CECR2, CEP290, CHADL, CHN1, CHRD, CHST4, CLIC2, CNTN3, COQ8B, COQ9, CPAP, CPD, CPOX, CRB1, CSGALNACT1, CSPG4, CUBN, CUEDC1, CUX1, CWC22, CZIB, DARS2, DCTN1, DCTN6, DDX10, DDX18, DDX24, DEPDC5, DHH, DHODH, DHX16, DHX34, DHX38, DIAPH2, DIS3, DLG1, DMD, DNA2, DNAJA3, DNAJC16, DNAJC21, DPF3, DPP3, DRD3, DUS3L, DUS4L, DYRK4, ECI2, ECT2, EDRF1, EGR1, EHBP1, EIF2D, EIF4G1, EIF5B, ELOA, ELP1, ELP2, EMSY, ENOX2, EP300, EPG5, ERP29, ESCO1, EXO1, EXOSC1, EYS, FA2H, FAM91A1, FANCI, FANCM, FASTKD1, FASTKD5, FAT4, FBXO11, FERRY3, FICD, FIGNL1, FKBP6, FLII, FRA10AC1, GAK, GAR1, GBA2, GCC2, GCN1, GDI1, GDPGP1, GEMIN5, GEN1, GFI1B, GFM2, GLB1, GLE1, GLMN, GNB1L, GNL2, GNPTAB, GNRHR, GOLGA4, GOT2, GSN, GSTCD, GTF3A, GTPBP3, GUF1, HBS1L, HDC, HEATR1, HEATR3, HEATR5B, HEATR6, HELQ, HMGCL, HUWE1, IARS2, IBTK, IFT20, IFT88, IGF1R, INHBB, INTU, ISL1, ITGB1, IWS1, JMJD4, KANK1, KCTD3, KDM8, KIF4A, KLHDC10, LAMA1, LARS2, LIG4, LIMA1, LIPT1, LRRC59, LRRCC1, LRRFIP2, LTV1, LYST, MAF1, MANBA, MARS2, MASTL, MBTPS2, MCAT, MCCC1, MCM10, MCM3AP, MCM6, MCM8, MDN1, MECOM, MED13L, MED30, MED7, MEIOB, MESD, METTL18, METTL2B, METTL6, MIA3, MIX23, MKS1, MLH1, MPHOSPH10, MRPL13, MRPL32, MRPL50, MRPS2, MRPS22, MRPS35, MSH2, MSH6, MSS51, MTERF3, MTF2, MTHFD2, MTMR4, MTRF1L, N4BP2, NALCN, NANS, NCAPD2, NDUFA6, NDUFAF1, NDUFB3, NEMF, NFX1, NFXL1, NGLY1, NHLRC2, NIPBL, NOC3L, NOL6, NOP14, NPC1, NSUN6, NTAQ1, NTN1, NUDT9, NUP107, NUP133, NUP153, NUP210, NUP43, NUP54, OSBP, OSGEPL1, P4HA1, PARG, PARP1, PARS2, PCF11, PDCD6IP, PDSS1, PDZD8, PEX1, PEX13, PGLS, PHKA2, PHLDB1, PHOSPHO2, PIGG, PIGN, PIGO, PIGZ, PIK3C2A, PIK3R4, PLAA, PLG, PLXDC2, PMS2, PNPT1, POFUT1, POLA1, POLG, POLQ, POLR1A, POLR1B, POP1, POP5, PORCN, PPIL4, PPP1R21, PPP4R2, PPT1, PRCP, PREB, PRICKLE1, PRP4K, PRPF39, PSAP, PTCH1, PTER, PUS1, PYROXD1, QTRT2, RABGAP1, RAD1, RANBP3, RBM15B, RBM4B, RCN2, REV1, REV3L, RFC1, RIC1, RIOK2, RIOK3, RIPK2, RNASEH2A, RPAP3, RPF2, RPL6, RRM2, RRP12, RRP7A, RTN4, RTTN, RWDD2B, SARDH, SASS6, SBNO1, SCAP, SCYL1, SCYL3, SEPSECS, SETD1B, SETD2, SF3B2, SGSH, SHPRH, SKIC3, SLC25A25, SLC30A8, SLC33A1, SLC35C1, SLC75A1, SMC5, SMC6, SMG5, SMG6, SMIM12, SMPDL3B, SNAI2, SNX25, SPAG7, SPATA20, SPECC1L, SPRTN, SPTY2D1, SRD5A3, SREBF1, SRPRB, SRRT, STAG1, STAMBP, STX18, SUPV3L1, SYMPK, TAPT1, TARBP1, TBC1D20, TBC1D4, TBCK, TDRD6, TDRD7, TFIP11, THOC2, THUMPD1, TIMELESS, TM2D2, TMF1, TNRC6C, TOMM20, TOP3A, TOP3B, TOPBP1, TOPORS, TRIM45, TRIP11, TRMT2A, TRMU, TRNT1, TSC22D2, TSR1, TTC36, TTC4, TULP4, TXNDC5, UBE2L3, UBOX5, UBR2, UGGT1, UGT8, UQCRC2, URB1, USP16, USP47, UTP15, UTP20, VAC14, VPS11, VPS13A, VPS18, VWA8, WASF3, WASHC4, WASHC5, WBP11, WDR3, WDR36, WDR43, WDR44, WDR83, WDR89, ZFYVE26, ZFYVE9, ZSWIM8
Column: elife-57831-supp5.xlsx-ngly1_ERCmaster-V2

Genes (27): CDCA8, COX7C, DLC1, DTNB, EGFLAM, ERMP1, GPM6A, HTR1A, MYCBP2, NEURL4, NF2, NLK, NPSR1, NSFL1C, PKD1, PPP1R9A, RAB26, SCARB1, SDHAF4, SEL1L, SKIC2, SVIL, TMEM259, TMTC2, TREH, TRMT9B, WDR62
Column: elife-57831.nxml--Human_ortholog
Caption: (Supplementary file 3). The remaining 104 variants map to 61 protein coding candidate genes (**Table 1**)  Candidate modifier genes identified from GWA.Rank order of candidate genes was established based on the most significant associated SNP in the respective gene---NKCC1/2CELF2/3/4/5/6TMTC2SCARB1ManyGPM6ARAB26HTR1AERMP1WDR62MYCBP2TRMT9BNLKSDHAF4SKIV2LmanyCOX7CCDK14/15PKD1EGFLAMPRICKLE1-3GPC3/5ROBO1/2/3/4NPR1/2TMEM259CDCA8STX7/12DLC1CD36/SCARB1NF2NPSR1SEL1LNEURL4TREHSVILPPP1R9APDE4A/B/C/DNSFL1CDTNB

Paper: PMC7758059
